Paper: PMC9715724
Source: Rummagene, which extracts columns of genes from supplementary tables. Genes are given as human symbols even where the study used another organism, and not in the table's order.

Column: 41598_2022_24899_MOESM1_ESM.pdf-0-electrode
Caption: from 10 of them. The results from the omitted subject are presented in the **Appendix**  Supplementary Information
Genes (7): C2, C3, C4A, C6, F2, F8, SLC10A4
